Paper: PMC6170155
Gene lists read by software from the paper's tables and supplementary files (Rummagene). Names were converted to human gene symbols, whatever the organism studied; row order is not kept.

Column: peerj-06-5590-s008.xlsx-Sheet2-Gene_name
Caption: performed using PerfeCTA SYBR Green FastMix (Quantabio, Beverly, MA, USA) and human gene primers (**Table S5**)  Table S5. qPCR primer information  Click here for additional data file
Genes (8): LAMP3 BTN3A2 TAP1 IFI44L HLA-A STAT1 IFI44 DDN

Column: peerj-06-5590-s006.xlsx-Sheet1-name
Caption: Table S3. Bipartite betweenness centrality results  Click here for additional data file
Genes (703): TYROBP RASSF4 NUAK2 POLE GRIN2A SLC24A2 KIF18B CXCL9 MUC8 RRM2B ASCL3 IRF1 NEUROD2 BUB3 XAF1 CRNN RPL27A DHFR BMP6 PRSS2 EGLN3 PACRG LASP1 FAM107A GDPD3 KLHL24 TRMT112 SYN3 TRPM3 PARP2 ZNF93 PLA2G7 HSPA13 OR1F1 MAD2L1 TNFSF8 ISG15 MX1 SLC15A1 CENPM AIM2 SGSM3 APOL1 LENEP DNMT1 RSAD2 SLC38A4 LAMC2 DDX39A TENT4A DDX11 SPEN HPRT1 SPC25 ZNF835 RNF114 LY6G6C TRMT5 CXCL13 CASP8AP2 CYP2A7 MCM4 DLGAP5 AVPR1A GTF2E1 KCNJ3 TOR1B IL22 GSK3B FMR1 TOP2A KNTC1 RAD51AP1 APOL6 KRT32 SMC4 PRSS1 SLC25A17 CHEK1 RPN1 TYMS NFATC4 EMP1 NAIP HNRNPR MAGOH PLD2 VN1R1 MIS18A SLIT2 HARS2 YEATS2 PIK3R5 PTTG1 HPGD AK5 VPS16 HHLA1 TSEN34 CD109 ATAD2 GDF5 GNRHR VCPKMT GNL2 CMC2 CEP55 TAF11 CDC6 CNPY3 SCO2 SLC5A1 HSPA14 YEATS4 GRIK5 SEC14L5 ALOX12 SMARCD3 CNTNAP1 CHAF1B PRIM1 CTPS1 FNDC3B COA7 ZNF687 UBR7 MC5R DCLRE1C SFMBT1 MCM7 RPS27A HNRNPA2B1 TMEM97 CKLF TIMM21 UCP1 PLPP2 USP18 KRT19 RRP1B DAZAP1 HLA-F AR BCHE DHX9 ACP3 RAD21 CD1C ZZZ3 CDKN2C ZNF419 SCEL UGGT1 NOL11 ABCA6 NDRG2 DNMT3B GINS2 CENPU NUP85 CAND1 CIT IFT25 PDIA5 ARPP19 TMEM268 AP2M1 KLK12 MTFR1 CD207 DUS4L PHF19 GNPDA1 PRSS3 IFI44 GINS1 ARC KARS1 GPHRB INTS7 MYL10 CD163 C2orf68 RAB15 MCM5 RPL39L TIPRL ZNF415 GLRX2 IRF7 STAG1 CNPY2 MORC4 POLE2 SPAG5 TMPO RFWD3 ANXA9 IRF9 SLC35G2 ADRA2A DNAJB11 A1CF PSMA7 PSMD2 TMEM106C DSCAM TBC1D31 PAX1 SLC25A44 MICB HOPX MADCAM1 PLAGL1 ESRRG CDX2 AHCTF1 PDP1 H2AP RFC1 PBK CLEC10A ZKSCAN8 CDC20 KRT13 WDHD1 SCHIP1 NUP107 ALOX12B OPCML ZSCAN18 LATS2 HJURP TMEM185B TGM3 TST H1-2 S100PBP TAGLN2 GYG1 ACSM1 PARP12 ZNF816 E2F3 SLC52A2 UBE2T SLC10A2 IL1RN INKA2 WASF1 DEFA4 FAXDC2 RPS6KA1 HMGB3 TSNAX CUL2 KIF18A EFHD2 MOCOS NDC80 PDK1 RPS25 KIR2DS5 H2AZ1 MITD1 HEATR1 MAL SPAG11B SPARCL1 TK1 PUS1 PREX2 KDM6B DTL ZC3H14 CIB1 ANP32E BRIX1 IL15RA BRAT1 PSRC1 APOBEC3G RRAS2 ATP4A LSG1 OIP5 FANCA RRS1 RHAG KCNS3 FANCE RIOX1 FN3K PIWIL2 ZNF135 OAZ1 DROSHA KIF15 PAK2 ABHD10 G6PC1 MMP12 ACOT9 CKS2 ANKLE2 APOBEC2 BTN3A2 ZBTB1 FEN1 LMF1 KPNA1 ADAR KIF4A CTSL OTC RBP1 FANCG AK2 TMEM248 CDC45 PLOD2 TRIP13 RFC2 ARL6IP1 HMCES KPNA2 TGFBI CNR2 SPRR3 RAD51C EXOSC9 CFAP74 CPA2 TAP1 HMMR CD244 NCAPD2 GNAT1 TRMT2A NOS1 AMELX NOL8 IFI30 LIG1 CRHR2 NUDT1 XPR1 NDN ALG3 EXOSC3 GRIA3 PDIA6 LMNB2 GALNT2 CCDC7 MED20 CDH3 PTPN6 TARS1 HNRNPK TPX2 RPA2 CDCA3 CHRNB3 PPT1 BIRC5 DSN1 RAD54L NFKBIE OR1E2 MEST ERP29 RFC4 RRM2 AURKC STARD7 OR1A1 RAI2 OCA2 GMNN FGF7 MTHFD2 PRPS2 APOL2 PRPS1 GCG FCHSD2 PACSIN2 DKC1 SEPHS2 RPAP3 CYP2A6 ODR4 SOD2 NUP62CL SSRP1 SCNN1B ETV2 PLAU GRM6 EPCAM PAFAH1B3 UPF3B DEK TIPIN FANCL SHCBP1 DEPDC1 DBF4 SKA1 KRT17 UBE2L6 IFI44L WARS1 B4GALT4 TMEM8B NECAP2 ALDH3B2 PRC1 BAK1 BST2 KCNE2 PCDHGA3 UBXN7 PCDHGA1 CRYBG2 GEMIN6 ZNF148 SMYD3 MTHFD1 ZFHX4 SLIT3 DEPDC1B RSRC1 MCM2 UBE2C SPINK5 MAB21L4 BUB1B EMC9 SNRNP25 SLC16A1 ERCC6L PRMT6 ST8SIA2 MORC2 AUNIP LAP3 STOM NUSAP1 NIPAL2 KIF11 SMC3 SEPHS1 TTK NEMP1 DYRK2 STIL RPA3 EXO1 LAMP3 FN3KRP SLC45A2 RNF4 ATAD5 C1orf174 ITGB3BP CEP70 KRR1 EPB42 GPN3 STYK1 RECQL4 SCN7A HACD3 SCYL3 PSMB10 RPS13 IDO1 AKIRIN1 SLURP1 GRIN2B RBCK1 CCNB1 STAT1 RNF39 ENOX1 SCUBE2 C17orf75 VRK1 TP53AIP1 NPY1R PDE4C WRAP73 ZWILCH CALML3 CSRNP3 HSPBAP1 H2AZ2 SH3BGRL FOXN1 CEP72 PABPN1 ZNF273 GUCA1A POLD1 RNF150 ECT2 MBD4 ISG20 FIRRM DACH1 AUP1 PDLIM2 ZC4H2 FBXO5 PRIM2 MCM6 KLHL7 EMC8 BCAP31 DCPH1 PTK6 NCAPH CFHR1 SASH1 GZMB BRD2 MNAT1 PCNA DDX60 CDK5RAP1 CENPA COL9A1 AVPR1B UTRN SLC20A1 DCN NDRG4 CXCL12 OAS1 SENP5 PRL ILRUN NME5 IFI16 SMC6 MSN ANK2 SULT2B1 DDOST ATG12 UBD RGS11 ABCA8 CHTF18 NTAQ1 MMP9 KCNIP1 SPACA9 NUP155 APOO FCER1A RACGAP1 ZNF253 EZH2 ACYP1 RECQL EIF2AK2 ORC6 CTSZ PFDN2 SMPD1 CDT1 TAF1A NAA10 SNRPA1 M6PR HMGB2 SSX2IP SELP AURKA NEK2 EDA2R CA10 SLC16A9 NUCKS1 MKI67 FKBP8 COX17 EIF4EBP1 KIF2C SLC5A5 SOAT1 ZNF43 TOR3A PTGER4 KIF20A TMPRSS3 MELK RNASEH2A ASPM NCAPG2 NCAPG HERC5 RFC5 HOMER1 C3orf52 HDAC1 RUNX3 KRT1 CYP3A43 ABCC5 CEP83 LSAMP DDIT4 TOPBP1 PAMR1 ICE1 AQP1 DNAJC9 DNAJC22 UPK1A KRT76 MYO18A KRT4 CASK DUSP12 NAA50 H2BC12 CENPF GMPS HMGN2 ARHGAP11A MRGBP PLG SMC5 CCT3 GNB1 SLC18A2 PSMB4 TTC21B PGC NDP CXCL10 RMI1 E2F8 MCM3 AFF2 MUC3A MCM10 SETDB1 SNX10 RAD54B PPM1B MYOZ3 CAMK2A H3C10 TFAM MSH2 DCLRE1A POGLUT1 NUP210 TUT4 MYO1A IFNA7 CKS1B CCR9 EFNA1 ADAMTS5 PSMG1 GSTM5 VNN1 U2SURP CASP7 ERH TEX10 CDCA8 GYPA INHBA GTSE1 SPRR1A RFX5 ABI3BP ADAM33 FOXM1 DDN GYS2 PIMREG POLR2H CDK11A LAPTM4B SNRPB STIM1 WNT16 CDKN3 XRN2 CAMKV OLFM2 CCNA2 ITM2A ADAM10 GSDMB
